Gene lists read by software from the paper's tables and supplementary files (Rummagene). Names were converted to human gene symbols, whatever the organism studied; row order is not kept.

Genes (1995): A2ML1 ABCA1 ABCA3 ABCA8 ABCC2 ABCC3 ABI3BP ABTB2 ACOXL ACP5 ACRBP ACSL5 ACTA2 ACTL10 ACTN1 ACTN2 ADAM17 ADAM23 ADAM32 ADAMDEC1 ADAMTS12 ADAMTS4 ADCY4 ADCYAP1R1 ADGRE3 ADGRF1 ADGRF5 ADGRG3 ADH1B ADH7 ADHFE1 ADIRF ADM AEBP1 AFF3 AGAP2 AGBL4 AGER AGR2 AGR3 AGRN AGT AHCTF1 AHNAK AHNAK2 AIF1 AIM2 AIMP1 AK4 AKAP12 AKAP14 AKAP9 AKR1B10 AKR1C1 AKR1C2 AKR1C3 ALDH1A1 ALDH2 ALDH3A1 ALDH7A1 ALDOA ALDOC ALKAL1 ALOX12 ALOX5AP ALPL ANAPC11 ANAPC15 ANGPTL2 ANGPTL4 ANK1 ANKRD11 ANKRD29 ANKRD30A ANKRD36C ANKRD37 ANKRD40 ANKRD66 ANLN ANOS1 ANXA1 ANXA10 ANXA3 AOC3 AP1M2 APCS APOB APOBEC3C APOC1 APOE APOH APOL2 APRT AQP1 AQP3 AQP4 AQP5 AREG ARG1 ARGLU1 ARHGAP5 ARHGDIB ARHGEF26 ARHGEF4 ARL4C ARL6IP1 ARLN ARMC3 ARSD ASAH1 ASCL1 ASCL2 ASF1B ASH1L ASIC2 ASNS ASPG ASPM ASPN ASS1 ATAD2 ATCAY ATF3 ATF4 ATF6 ATOH7 ATOX1 ATP10A ATP1B1 ATP1B3 ATP2A2 ATP2A3 ATP2B4 ATP2C2 ATP5MC1 ATP5MC3 ATP5ME ATP5MF ATP5MK ATP5PF AURKA AURKB AVIL AVP AVPR1A AXL AZGP1 AZU1 B3GNT5 B4GALNT2 B4GALT1 BACH1 BAIAP2 BANK1 BARX1 BARX2 BAZ2B BCAS1 BCL2L10 BCL9L BDP1 BEX2 BGN BHLHE23 BHLHE40 BIK BIRC5 BLCAP BMP3 BMX BNIP3 BNIP3L BOD1L1 BPI BPIFA1 BPIFB1 BPTF BRCA1 BRD4 BST1 BST2 BTBD17 BTBD2 BTBD3 BTF3 BTG1 BTG2 BTG4 C11orf96 C12orf56 C16orf89 C19orf33 C1QA C1QB C1QC C1QTNF3 C1R C1orf56 C1orf87 C3 C3orf52 C4BPA C5orf58 C6orf118 CA10 CA3 CA9 CABCOCO1 CACNA1A CACNA2D2 CACNA2D3 CACNB2 CACNG4 CALB1 CALCA CALHM6 CALML3 CALML5 CALN1 CAMKV CAMP CAMSAP2 CAPG CAPS CAPSL CAPZA1 CAT CATSPERB CAV1 CAV2 CAVIN1 CAVIN2 CAVIN3 CBLC CBLN1 CBX6 CCDC14 CCDC146 CCDC167 CCDC181 CCDC30 CCDC68 CCDC80 CCDC81 CCL18 CCL19 CCL2 CCL20 CCL4 CCL5 CCN1 CCN2 CCNA2 CCNB1 CCNB2 CCNE1 CCNE2 CCNL1 CCT5 CCT7 CCT8 CD14 CD164L2 CD177 CD1D CD2 CD200 CD24 CD34 CD36 CD37 CD3D CD3E CD44 CD48 CD52 CD53 CD55 CD68 CD69 CD74 CD79A CD81 CD9 CDA CDC123 CDC20 CDC42 CDC42BPA CDC42SE1 CDC45 CDC6 CDCA3 CDCA8 CDH13 CDH2 CDH3 CDH5 CDHR3 CDHR4 CDK1 CDK17 CDK20 CDKN1A CDKN2A CDKN3 CDT1 CDX1 CEACAM5 CEACAM6 CEACAM8 CEBPB CEBPG CENPA CENPE CENPF CENPK CENPM CENPU CENPW CENPX CEP126 CEP290 CEP350 CEP55 CERKL CERS4 CES1 CETN1 CETN2 CFAP126 CFAP144 CFAP157 CFAP210 CFAP251 CFAP276 CFAP298 CFAP44 CFAP45 CFAP47 CFAP52 CFAP65 CFAP70 CFAP90 CFAP96 CGAS CH25H CHAF1A CHCHD2 CHD4 CHD7 CHGA CHMP2A CHP1 CHP2 CHRDL1 CHRNA1 CHRNA9 CHRNB1 CHST9 CIBAR2 CIDEB CILP CIMAP1B CIMAP3 CIMIP1 CIMIP2B CKAP2 CKMT1A CKS1B CKS2 CLCA2 CLDN1 CLDN10 CLDN18 CLDN2 CLDN4 CLDN5 CLDN6 CLEC2D CLGN CLIC5 CLIP1 CLSPN CLTC CLVS2 CLXN CMA1 CMIP CMTM2 CNKSR3 CNN2 CNOT6L CNOT9 CNRIP1 CNTNAP2 COCH COL10A1 COL11A1 COL12A1 COL15A1 COL17A1 COL1A1 COL1A2 COL21A1 COL2A1 COL3A1 COL4A2 COL4A3 COL5A1 COL5A2 COL5A3 COL6A1 COL6A2 COL6A3 COL6A5 COL6A6 COL8A1 COL8A2 COL9A2 COLEC12 COMP COPS9 COTL1 COX14 COX17 COX5B COX6A1 COX6C COX7A2 COX7B COX7C COXFA4 COXFA4L2 COXFA4L3 CP CPA3 CPS1 CPXM1 CPZ CRABP1 CRABP2 CRCT1 CREB5 CREM CRIP1 CRIP2 CRIP3 CRISP3 CRLF1 CRNN CRY1 CRYBA2 CRYGD CRYM CSAG1 CSMD3 CST6 CSTA CT83 CTCFL CTHRC1 CTNNB1 CTNND2 CTSB CTSC CTSE CTSG CTSH CTSK CTSS CTSV CTTN CXCL1 CXCL10 CXCL13 CXCL14 CXCL17 CXCL2 CXCL5 CXCL8 CXCL9 CXCR4 CXXC4 CYBA CYBB CYP11A1 CYP1B1 CYP24A1 CYP26A1 CYP27A1 CYP2U1 CYP4B1 CYP4F11 CYP4F3 CYP4X1 CYRIA CYTL1 DACH1 DACT2 DAW1 DBI DCAF13 DCAF4L2 DCAF8L2 DCBLD2 DCHS1 DCN DDC DDI1 DDIT3 DDIT4 DDT DDX11 DDX17 DDX39A DDX4 DDX43 DEFA3 DEFA4 DEFB1 DENND4A DEPDC1 DES DHCR24 DHFR DHRS4L2 DHRS9 DLG2 DLGAP2 DLGAP5 DLK1 DLL1 DLL3 DLX5 DMAC1 DMBT1 DMD DMPK DMRT2 DMRTC2 DNAH11 DNAH12 DNAH5 DNAH6 DNAH7 DNAH9 DNAI1 DNAJB1 DNAJB9 DNAJC12 DNAJC3 DNAJC9 DNALI1 DNER DOCK1 DOCK5 DOK6 DONSON DPH2 DPM1 DPM3 DPP6 DPYSL4 DPYSL5 DRC1 DRD5 DSC3 DSG2 DSG3 DST DTL DUSP1 DUSP2 DUSP22 DUT DYNC2H1 DYNLRB2 E2F1 ECM1 ECT2 EDAR EDNRB EEF1A2 EEF1B2 EFHC1 EFNA1 EFNA4 EFNB2 EFS EGFR EGLN1 EGLN3 EGR1 EHF EID3 EIF2S3 EIF3I EIF3M EIF4A2 EIF4A3 EIF4G1 EIF5A ELANE ELAVL3 ELAVL4 ELF3 ELFN1 ELMO1 ELN ELOB EMILIN1 EMP1 EMP2 EMP3 EN1 ENO1 ENO2 EP300 EPB41L3 EPB42 EPHX1 EPS8L1 EPS8L3 EPSTI1 EREG ERICH3 ERN2 ERO1A ERO1B ERRFI1 ESAM ESPL1 EVI2B EXOC6B EZH2 F3 FAAH FABP4 FABP5 FADS2 FAM110C FAM111B FAM117A FAM120A FAM133A FAM13A FAM162A FAM216B FAM229B FAM3B FAM3D FAM78B FANCD2 FANK1 FAP FAT3 FBLN2 FBN1 FBN2 FBXL18 FBXL7 FBXO32 FBXO5 FCAR FCER1G FCGR3A FCGR3B FCGRT FDCSP FEN1 FERMT1 FES FETUB FFAR1 FGA FGB FGD3 FGFBP1 FGFBP2 FGG FGL1 FHL1 FHL2 FILIP1L FIS1 FKBP3 FLG FLNA FN1 FN3K FNBP1 FNDC1 FNDC5 FOLR1 FOS FOSB FOXA2 FOXE1 FOXI1 FOXL2 FOXL2NB FOXO1 FREM2 FSCN2 FSD1 FSTL1 FTMT FUT9 FYN FZD9 G0S2 GAB4 GABRP GADD45A GADD45B GALR1 GAP43 GARS1 GAS2 GAS6 GBP1 GBP2 GBP4 GBP5 GBP6 GDA GDF15 GFI1B GFPT2 GGTLC1 GGTLC2 GHRH GIGYF1 GINS2 GIPC1 GIPC2 GJA1 GJB1 GJB2 GJC2 GLB1L2 GLB1L3 GLTPD2 GMFG GML GMNN GMPR GNG11 GNG13 GNG4 GOLGA4 GOLGB1 GOLIM4 GOT1 GPC3 GPC5 GPI GPNMB GPR143 GPR15LG GPR27 GPR87 GPRC5A GPX1 GPX2 GREM1 GRHL2 GRIA4 GRIK2 GRM2 GRN GRP GSN GSTA1 GSTM1 GSTM3 GSTO1 GSTP1 GSTT1 GTF2A1L GTF2H5 GTF3C6 GTSE1 GUCY1B1 GUCY2D GYPC GZMA GZMK H1-2 H1-5 H2BC10 H2BC18 H2BC3 H2BC5 H2BC6 H2BC7 H2BC9 H3C1 H3C11 H3C3 H3C7 H3C8 H4C1 H4C3 HABP2 HBEGF HBQ1 HCST HELLS HERPUD1 HES1 HEY1 HGD HHLA2 HILPDA HINT1 HIPK4 HIVEP2 HJV HK2 HKDC1 HLA-B HLA-C HLA-DMB HLA-DPA1 HLA-DPB1 HLA-DQA1 HLA-DRA HLA-DRB1 HLA-F HLCS HMGB2 HMMR HNF1B HNRNPH1 HOATZ HOMER1 HOOK2 HOPX HOXA7 HOXA9 HOXB2 HOXB5 HOXB6 HOXB8 HOXB9 HOXC10 HOXC4 HOXC5 HOXC6 HOXC8 HOXC9 HOXD1 HOXD12 HOXD3 HOXD4 HP HPCA HPGD HPN HR HRH1 HSD17B10 HSD17B6 HSPA12B HSPA1A HSPA1B HSPA5 HSPA6 HSPB9 HSPH1 HTRA1 HTRA3 ICAM1 ICAM4 ID2 IDO1 IER2 IER3 IER5 IFFO1 IFI16 IFI27 IFI30 IFI35 IFI44 IFI44L IFI6 IFIH1 IFIT1 IFIT2 IFIT3 IFITM1 IFITM3 IFT38 IGF2BP1 IGF2BP3 IGFBP2 IGFBP3 IGFBP5 IGFBP7 IGFBPL1 IGLL5 IGSF6 IKZF1 IL12RB1 IL1RN IL2RG IL32 IL36G IL36R IL37 IL7R ILF2 INA INHBA INSYN2A INTS6 IQCN IRAG2 IRF1 IRF2BPL IRF7 IRF8 IRX1 IRX2 ISG15 ISL1 ISLR ITGA11 ITGA3 ITGA4 ITGA6 ITGA8 ITGAV ITGB2 ITGB4 ITGB6 ITGB8 ITGBL1 ITPKA ITPKC IVL JCHAIN JUN JUNB KAT2A KAZN KCNA1 KCNA3 KCNB1 KCNB2 KCNJ2 KCNJ3 KCNMB3 KCNQ2 KCNV1 KDM3A KDM3B KDM5A KDM6B KHDRBS2 KHSRP KIAA0319L KIF12 KIF19 KIF1A KIF20B KIF23 KIF2C KIFC1 KLF2 KLF4 KLF6 KLK10 KLK11 KLK12 KLK7 KMT2A KNSTRN KPNA2 KRAS KRT10 KRT13 KRT14 KRT15 KRT16 KRT17 KRT19 KRT4 KRT40 KRT5 KRT6A KRT6B KRT6C KRT7 KRT78 KRT83 KRT86 KRTCAP3 KRTDAP L1TD1 LAMA3 LAMB3 LAMC1 LAMC2 LAMP3 LAMTOR4 LAPTM4A LAPTM5 LARP1 LCE3D LCN15 LCN2 LCP1 LDHA LDHB LDHC LDLR LEPROTL1 LETM1 LGALS1 LGALS2 LGALS7B LIG1 LILRB4 LIPH LMO1 LMO3 LMO7 LOC102723407 LOC102724971 LOXHD1 LOXL1 LPCAT1 LRATD1 LRP1B LRRC15 LRRC23 LRRC4 LRRC46 LRRC75A LRRIQ1 LRRK2 LST1 LTA4H LTB LTB4R LTBP4 LTF LUC7L3 LUM LURAP1 LURAP1L LY6D LY6K LYPD3 LYZ MAB21L4 MACC1 MACF1 MACROD2 MAD1L1 MAD2L1 MAEL MAFF MAGEA10 MAGEA12 MAGEA3 MAGEA4 MAGEA6 MAGEC2 MAL2 MAP2 MAP3K19 MAP4K4 MARCHF11 MARCO MBIP MBNL3 MCEMP1 MCM2 MCM3 MCM4 MCM7 MCTS1 MDGA2 MDH1 MDK MDM4 ME3 MEI1 MEIOC MESP2 MET MFAP4 MFNG MFSD2A MFSD6L MGAM MICA MICOS13 MICU1 MIF MKI67 MMP10 MMP11 MMP12 MMP13 MMP14 MMP16 MMP2 MMP23B MMP7 MMP8 MMP9 MNDA MOK MORN2 MORN5 MOS MPDU1 MPO MRAP2 MRC1 MRC2 MRNIP MRPL12 MRPL13 MRPL23 MRPL41 MRPS31 MS4A13 MS4A15 MS4A7 MS4A8 MSH4 MSLN MSMB MSR1 MSRB3 MST1R MT-ATP6 MT-ATP8 MT-CO1 MT-CO2 MT-CO3 MT-CYB MT-ND1 MT-ND2 MT-ND3 MT-ND4 MT-ND4L MT-ND5 MT-ND6 MT1E MT1G MT1M MT1X MT2A MTHFD2 MTHFD2L MTNR1A MTUS1 MUC13 MUC16 MUC17 MUC19 MUC21 MUC4 MUC5AC MUC5B MX1 MX2 MXD1 MXI1 MXRA5 MYBL2 MYC MYCL MYH11 MYH9 MYL9 MYO15B MYO3A MYOF MYT1 MYT1L MZB1 N4BP2L2 NACA NAMPT NAPSA NCCRP1 NCEH1 NCF1 NCKAP5 NCOR2 NCS1 NDC80 NDNF NDRG1 NDRG2 NDUFA2 NDUFA3 NDUFA9 NDUFAF8 NDUFB11 NDUFB3 NDUFS2 NDUFS6 NECTIN4 NEFL NEFM NEK11 NEK2 NELL1 NET1 NEU4 NEUROD1 NEUROD2 NEUROD4 NFAT5 NFATC1 NFE2L3 NFKB1 NFKBIA NFKBIZ NHLH1 NHLH2 NHLRC4 NIBAN1 NICOL1 NID2 NIPBL NKAPL NKG7 NKTR NKX2-1 NME1 NME2 NMNAT2 NMU NNAT NNMT NPAP1 NPC2 NPR2 NPTX1 NPTX2 NPY1R NQO1 NR0B1 NR0B2 NR2F1 NR4A1 NR4A2 NREP NRN1 NRN1L NRP2 NTHL1 NTM NTNG1 NTRK2 NTS NTSR1 NUCB1 NUF2 NUP155 NUP210L NUPR1 NUSAP1 NXN NXPH4 OAS1 OAS2 OAS3 OBSCN OLFM1 OLFM4 OLFML1 OLR1 OMD OPA3 OSER1 OSGIN1 OST4 OTX2 P2RY6 P4HA1 PADI4 PAEP PARP14 PARVA PATJ PAX1 PBK PCBD1 PCDH8 PCDHGA11 PCDHGB6 PCDHGB7 PCGF6 PCLAF PCMT1 PCNA PCOLCE PCP4 PCSK1 PDE2A PDE4C PDE5A PDE8B PDGFC PDIA2 PDK1 PDK4 PDLIM1 PDLIM7 PDPN PDZK1IP1 PEAR1 PEBP4 PEG10 PET100 PEX5L PFDN2 PFDN4 PFDN6 PFKFB3 PFKP PFN2 PFN3 PGC PGF PGK1 PGLYRP1 PHACTR3 PHGDH PHLDA1 PHPT1 PI3 PIERCE1 PIF1 PIGR PIK3R3 PIMREG PIN4 PITPNC1 PKDREJ PKIA PKN1 PKP1 PLA2G1B PLA2G2D PLA2G4A PLAAT4 PLAAT5 PLAC8 PLAT PLAU PLAUR PLCG2 PLCH2 PLEC PLEKHG2 PLEKHH2 PLK1 PLOD2 PLSCR1 PLXNA4 PMAIP1 PMEPA1 PMF1 PMP22 PNISR PNOC PNRC1 PODN POLG2 POLR2A POLR2G POLR2J3 POLR2L POM121L12 POSTN POTEH POU2AF2 POU2AF3 POU2F3 POU4F1 POU6F2 PPDPF PPIL6 PPL PPM1N PPP1CB PPP1R14B PPP1R14D PPP1R15A PPP1R17 PPP1R3B PPP3CA PRAME PRC1 PRDM8 PRDX1 PRDX2 PRDX5 PREX1 PRKCB PRKCH PRMT1 PROCA1 PROK2 PROX1 PRPH PRR11 PRR23B PRSS22 PRSS23 PRSS27 PRSS3 PRSS50 PRSS8 PRTN3 PRX PSAT1 PSD2 PSENEN PSKH2 PSMA3 PSMA4 PSMA5 PSMB1 PSMB3 PSMB6 PSMB9 PSMC2 PSMC3 PSMC3IP PSMC4 PSMD13 PSME2 PTF1A PTGDR PTGDS PTGR1 PTGS2 PTN PTPN13 PTPRC PTPRCAP PTPRS PTTG1 PTX3 PXMP4 QPCT QPRT QRFPR RAB11FIP1 RAB31 RAB3B RAB4B RAB6B RAC2 RACK1 RAD51AP1 RAD51B RADX RANBP2 RAPGEF4 RARRES1 RARRES2 RASD1 RASGRF2 RB1 RBCK1 RBFOX3 RBM47 RBMS3 RBP1 RCC1 RCN3 RCOR2 REC114 REC8 RET RETN RFC2 RFC4 RFLNA RFX3 RGCC RGS1 RGS16 RGS7 RHCG RHOB RHOC RHOV RIF1 RIMS4 RIN2 RIPK1 RNASE1 RNASE3 RNASE7 RNASEH2A RNF183 RNF213 ROPN1L ROR1 RP1 RPL10L RPL17 RPS4Y1 RRAD RRBP1 RRM1 RRM2 RSAD2 RSL24D1 RSPH1 RSRP1 RTKN2 RTN1 RUVBL2 RYR2 RYR3 S100A11 S100A12 S100A14 S100A2 S100A4 S100A7 S100A7A S100A8 S100A9 S100P S1PR4 SAA1 SACK1A SACK1C SALL3 SAMD4A SAMD9 SAMHD1 SAMSN1 SARAF SARS1 SAT1 SBSN SCD SCD5 SCEL SCG2 SCGB1A1 SCGB2A1 SCGB3A1 SCGB3A2 SCGN SCHIP1 SCIN SCN3A SCN7A SCN9A SCNN1A SCTR SDC4 SDCBP2 SDF2L1 SEC11C SEC14L4 SEC61G SELENOM SEMA3C SEMA4A SERINC2 SERPINA1 SERPINA3 SERPINB10 SERPINB13 SERPINB2 SERPINB3 SERPINB4 SERPINB5 SERPIND1 SERPINE1 SERPINE2 SERPINF1 SERPING1 SERPINH1 SERTAD1 SETBP1 SETD5 SETX SFRP2 SFRP4 SFTA2 SFTPA1 SFTPA2 SFTPB SFTPC SFTPD SGMS2 SGO2 SGPP2 SH2D3C SH3GL3 SHANK1 SHD SHISA6 SHMT2 SIM1 SIX6 SKAP1 SLBP SLC15A1 SLC16A14 SLC16A3 SLC16A9 SLC17A6 SLC17A9 SLC18A2 SLC1A7 SLC22A31 SLC24A2 SLC25A31 SLC25A37 SLC25A44 SLC25A5 SLC26A2 SLC2A1 SLC2A14 SLC2A2 SLC2A3 SLC32A1 SLC34A2 SLC35D3 SLC35F2 SLC35F6 SLC38A5 SLC39A10 SLC39A8 SLC3A2 SLC43A3 SLC44A2 SLC49A3 SLC6A8 SLC7A11 SLC7A2 SLC7A4 SLC9A1 SLFN11 SLITRK6 SLPI SMAP2 SMC4 SMCHD1 SMG5 SMIM22 SMIM41 SMIM43 SMOC2 SNCG SNRPB2 SNTN SNX10 SOCS3 SORBS2 SORCS1 SORCS3 SOST SOX1 SOX11 SOX2 SOX21 SOX9 SP110 SPAG16 SPAG17 SPAG6 SPARC SPATA17 SPC24 SPCS2 SPDYA SPEN SPI1 SPINK1 SPINK5 SPMIP6 SPO11 SPOCK1 SPON2 SPP1 SPRR1A SPRR1B SPRR2A SPRR2D SPRR2E SPRR2G SPRR3 SPSB1 SPTA1 SPTB SPTBN1 SQSTM1 SRGN SRM SRPX2 SRSF6 SSB SSBP1 SSH3 SSTR2 SSTR4 SSTR5 ST18 ST6GAL2 ST6GALNAC5 STAP2 STAT1 STAT4 STC1 STC2 STK33 STK4 STMN1 STMN2 STMND1 STOML3 STPG4 STXBP6 SUCLG1 SULF1 SULT2B1 SUMF2 SUPT5H SUSD2 SYCP2 SYNE2 SYNM SYPL2 SYT12 SYT13 SYT4 SYT9 SYTL3 TACC2 TACC3 TACSTD2 TAF1D TAGLN TAGLN3 TAP1 TARS1 TBX15 TBX3 TBX4 TCEAL2 TCEAL5 TCF19 TCIM TCL1A TCN1 TDRP TEKT1 TEKT3 TESC TESK2 TEX14 TFAP2B TFAP2C TFAP2E TFF1 TFF3 TFPI TFPI2 TGFB1 TGFBI TGIF2 TGM2 TGM3 THBS1 THBS2 THY1 TIMM8B TIMP2 TIMP3 TIMP4 TIPARP TJP1 TK1 TKTL2 TLK1 TM4SF1 TM4SF4 TM6SF1 TMBIM1 TMC4 TMC5 TMED4 TMEM106A TMEM106C TMEM120B TMEM132C TMEM150C TMEM160 TMEM176A TMEM176B TMEM212 TMEM256 TMEM45A TMEM59L TMEM61 TMEM98 TMOD1 TMPRSS11A TMPRSS11D TMPRSS11E TMSB15A TNC TNFAIP2 TNFAIP3 TNFRSF10B TNFRSF12A TNFSF10 TNNT1 TNR TNRC6C TNXB TOMM7 TOP2A TOR1AIP2 TOR4A TOX3 TP53 TP53I3 TPH1 TPM2 TPPP3 TPSB2 TPX2 TRA2A TRAPPC4 TREM2 TRIB1 TRIB3 TRIM22 TRIM28 TRIM31 TRIM58 TRIM69 TRIM9 TRIP13 TRIP6 TROAP TRPM5 TSPAN1 TSPAN12 TSPAN18 TSPAN19 TSPAN7 TSPAN8 TSPYL1 TSTD1 TTK TUBA1A TUBA4B TUBB3 TUBB4B TUBB6 TULP2 TUT4 TXNDC17 TXNIP TXNRD1 TYMS TYROBP UBD UBE2C UBE2L6 UBE2QL1 UBE2S UBE2T UCHL1 UGT1A6 UGT1A7 ULK4 UNC5D UPK1B UPP1 UQCC2 UQCR10 UQCR11 UQCRB UQCRH UQCRQ USH2A USP12 USP18 USP29 USP44 UTF1 UTP4 VAMP5 VASP VAV3 VCAN VEGFA VIL1 VIM VIPR2 VMO1 VNN2 VSIG1 VSIG4 VSNL1 VSTM2B VSTM5 VSX2 VWA3B VWC2 VWF WARS1 WDR38 WDR45B WDR54 WDR88 WFDC2 WFDC3 WIPF1 WNK1 WNT10B WNT11 WSB1 WT1 WTAP WTIP WWC2 XAF1 XAGE1A XAGE1B XBP1 XIRP2 XPOT YAP1 YBX3 YEATS4 YIF1A YWHAE ZBBX ZBTB46 ZDHHC22 ZFAND2A ZFHX4 ZFP28 ZFP36 ZFP36L1 ZFP36L2 ZFP82 ZIC2 ZIC5 ZIK1 ZKSCAN1 ZMYND10 ZNF112 ZNF135 ZNF154 ZNF280B ZNF292 ZNF300 ZNF331 ZNF385B ZNF415 ZNF418 ZNF470 ZNF471 ZNF492 ZNF536 ZNF577 ZNF582 ZNF583 ZNF622 ZNF638 ZNF671 ZNF677 ZNF695 ZNF714 ZPBP2 ZWINT
Column: 12859_2025_6319_MOESM4_ESM.xlsx-Additional_file_4b-Unnamed_1

Paper: PMC12676782
